Paper: PMC6266547
Source: Rummagene, which extracts columns of genes from supplementary tables. Genes are given as human symbols even where the study used another organism, and not in the table's order.

Column: Table_3.xlsx-20150826iTraq120_180_ProteinSum-Unnamed_8
Caption: for the synthesis of nucleotides and NADPH, were reduced in ACTH-PAs (Supplementary Tables 2, **3**)  Click here for additional data file
Genes (234): ACACA, ACAD9, ACADM, ACBD3, ACLY, ACTA1, ACTN1, ACTN4, ADAR, ADD1, ADD2, ADH5, AHSA1, AHSG, ALDH2, ALDOC, AMPH, ANK1, ANK2, ANXA1, ANXA2, ANXA4, ANXA5, ANXA6, AP2M1, AP3S1, APEH, APMAP, APOA1, APOA4, ARL3, ARPC2, ASPH, ATP5PD, ATP5PF, ATP6V0A1, BASP1, C1QBP, C6orf58, CADM1, CALB1, CALB2, CALR, CAP1, CARTPT, CAV1, CAVIN1, CDC37, CFB, CHD4, CHMP7, CKAP4, CNTN1, COPA, COPB1, COPB2, COPG1, COPG2, COTL1, CRIP2, CRYM, CSDE1, CSE1L, CSRP1, CYCS, CYP21A2, DCTN1, DCUN1D1, DDAH1, DDI2, DDX17, DDX3X, DDX46, DDX5, DGKZ, DHX9, ECH1, ECPAS, EHD2, ELP3, EPB42, ERAP1, ERVMER34-1, EXOC3, EXOC7, EXOC8, FAS, FBXO2, FHL1, FKBP5, FLNA, FLNB, GATD3, GCN1, GFAP, GFPT1, GGT5, GLA, GLOD4, GNAO1, GPX3, GREM1, GSTM3, GSTO1, GTF2I, HEBP2, HK1, HNRNPK, HNRNPM, HNRNPU, HRG, HSPA5, HSPA8, HSPA9, HSPB1, IFT27, KIF3A, KIF5B, KLC1, KPNB1, KRT8, KTN1, LAMC1, LARP1, LDHA, LDHB, LMAN2, LMNA, LUM, MACF1, MAP1B, MAP2, MAP6, MATR3, MPP2, MT-CYB, NAA30, NAMPT, NCAM1, NDRG2, NEFH, NEFL, NEFM, NEU2, NFASC, NOP56, NPTX2, NSUN2, NUCB2, NUMA1, OAT, P4HB, PAFAH1B1, PCM1, PDIA4, PDXK, PGK1, PGM1, PGM2, PIGR, PLPBP, PMVK, PPCS, PPIA, PPIB, PRDX1, PRDX6, PRELP, PRKDC, PRL, PSMD1, PSMD2, PSMD5, PTGR1, PTPA, PYGB, RAB3B, RAB7A, RAN, RBM8A, RFC2, RRBP1, RSU1, RUFY3, SAE1, SARM1, SART3, SCGN, SDSL, SERPINA1, SERPINF1, SHOC2, SMC3, SND1, SPRY4, SPTA1, SPTAN1, SPTBN1, STK26, STUB1, STX1B, STX3, SYK, SYNE1, SYNE2, SYTL4, TFRC, TMED9, TPM1, TPM2, TPM4, TPP2, TPPP3, TRIM28, TUFM, UBA1, UBR4, UBXN1, UBXN6, UBXN7, UCHL1, UFL1, UPF1, USO1, VAT1, VAT1L, VPS39, VPS41, WDR31, XPO1, XPO5, XRCC5, XRCC6, ZMPSTE24

Column: Table_3.xlsx-20150826iTraq120_180_ProteinSum-Supplementary_table_3_differentially_expressed_proteins_between_ACTH_and_normal_pituitary
Caption: for the synthesis of nucleotides and NADPH, were reduced in ACTH-PAs (Supplementary Tables 2, **3**)  Click here for additional data file
Genes (412): A2M, ACAA2, ACACA, ACAD9, ACADM, ACADVL, ACBD3, ACLY, ACTA2, ACTN1, ACTN4, ACTR1B, ADAR, ADD1, ADD2, ADH5, AHNAK, AHSA1, AHSG, AK3, AKAP12, ALDH1A1, ALDH2, ALDH7A1, ALDH9A1, ALDOC, AMPH, ANK1, ANK2, ANXA1, ANXA2, ANXA4, ANXA5, ANXA6, AP2M1, AP3S1, APEH, APMAP, APOA1, APOA4, ARHGDIA, ARL3, ARPC2, ASPH, ATP1A1, ATP1A2, ATP1A3, ATP1B1, ATP1B3, ATP5PB, ATP5PD, ATP5PF, ATP6V0A1, ATP6V0D1, AVP, BASP1, C1QBP, C3, C5, C9, CA1, CADM1, CALB1, CALB2, CALM1, CALR, CANX, CAP1, CAPRIN1, CARS1, CARTPT, CAV1, CAVIN1, CCAR2, CCT2, CCT4, CCT5, CCT8, CDC37, CDH1, CDK5RAP3, CFB, CFH, CGA, CHD4, CHMP7, CKAP4, CLU, CNTN1, COL14A1, COL6A1, COL6A2, COL6A3, COPA, COPB1, COPB2, COPG1, COPG2, COTL1, CP, CPE, CPPED1, CPQ, CRIP2, CRMP1, CRNKL1, CRTAC1, CRYM, CSDE1, CSE1L, CSRP1, CSTB, CTSD, CTTN, CYCS, DARS1, DCTN1, DCUN1D1, DDAH1, DDI2, DDX17, DDX3X, DDX46, DDX5, DGKZ, DHPS, DHX9, DLST, DNAJC5, DNM3, DPYSL2, DPYSL3, DYNC1LI1, ECH1, ECPAS, EHD2, EIF4G2, ELP3, ENDOD1, ENO1, EPB41L3, EPB42, EPHX1, EPM2AIP1, EPRS1, ERAP1, EXOC3, EXOC7, EXOC8, FARSB, FASN, FBXO2, FGA, FGB, FGG, FH, FHL1, FKBP5, FLNA, FLNB, GAL, GAP43, GATD3, GBE1, GC, GCN1, GDI2, GFAP, GFPT1, GGT5, GH1, GLOD4, GLUD1, GNAO1, GOLGA4, GOLGB1, GORASP2, GPX3, GRIPAP1, GSTM3, GSTO1, GTF2I, H2BC9, H4C1, HARS2, HEBP2, HIKESHI, HK1, HNRNPA1, HNRNPH3, HNRNPK, HNRNPM, HNRNPU, HNRNPUL1, HPX, HRG, HSP90B1, HSPA1A, HSPA5, HSPA8, HSPA9, HSPB1, HSPH1, IARS1, IARS2, IFT27, IMPDH2, INA, ITGB1, KARS1, KIF3A, KIF5B, KLC1, KPNB1, KRT19, KRT8, KTN1, LAMC1, LAP3, LARP1, LARS1, LCP1, LDHA, LDHB, LGALS1, LGALS3, LMAN2, LMNA, LONP1, LRPPRC, LUM, MACF1, MAP1B, MAP2, MAP6, MATR3, MDH1, MDH2, ME1, MPG, MPP2, MSN, MVK, MYDGF, NAA30, NAMPT, NAP1L1, NAPB, NAPG, NAXD, NCAM1, NDRG2, NDUFA10, NEFH, NEFL, NEFM, NFASC, NOP56, NPEPPS, NPTX2, NRAS, NSUN2, NT5E, NUCB2, NUMA1, OAT, ORM2, P4HB, PAFAH1B1, PAFAH1B3, PCM1, PCYOX1, PDHB, PDIA4, PDLIM1, PDXK, PET100, PFKFB2, PFKM, PGK1, PGM1, PGM2, PIGR, PKM, PLPBP, PMVK, PPCS, PPIA, PPIB, PRDX1, PRDX6, PRELP, PRKCA, PRKDC, PRL, PRP4K, PRPF6, PRPF8, PSAP, PSMA4, PSMC1, PSMC2, PSMC4, PSMC5, PSMD1, PSMD11, PSMD12, PSMD2, PSMD5, PTGR1, PTPA, PYGB, RAB3B, RAB7A, RAN, RARS1, RBM8A, RECQL, RFC2, RPA1, RPS13, RPS3, RPS4X, RRBP1, RSU1, RUFY3, S100A13, SAE1, SARM1, SART3, SCGN, SDSL, SEC22B, SELENBP1, SERPINA1, SERPINB1, SERPINB6, SERPINF1, SERPING1, SEZ6L2, SH3BGRL, SHOC2, SLC2A13, SLC2A3, SLC4A1AP, SMC3, SNAP25, SNCG, SND1, SNRNP200, SPOCK2, SPRYD4, SPTA1, SPTAN1, SPTB, SPTBN1, STK26, STUB1, STX1B, STX3, STXBP1, SUCLA2, SYNE1, SYNE2, SYTL4, TAGLN, TAGLN2, TARDBP, TCAF1, TF, TFRC, TMED10, TMED9, TMT1A, TNC, TP53BP1, TPM1, TPM2, TPM4, TPP2, TPPP3, TRAPPC10, TRIM28, TTLL12, TUFM, UBA1, UBA2, UBR4, UBXN1, UBXN6, UBXN7, UCHL1, UFL1, UPF1, USO1, USP47, USP5, VAT1, VAT1L, VCL, VPS13A, VPS35L, VPS39, VPS41, WARS1, WDR31, XPO1, XPO5, XRCC5, XRCC6, YWHAZ, ZMPSTE24
